Paper: PMC7582224
Gene lists read by software from the paper's tables and supplementary files (Rummagene). Names were converted to human gene symbols, whatever the organism studied; row order is not kept.

Column: NIHMS1551685-supplement-2.pdf-4-Unnamed_0
Caption: accurate sequence identification for the phylogenetically informative peptides (median Pearson correlation coefficients of ≥0.76; **Fig. S6**)
Genes (11): AHSG ALB AMBN AMELX AMELY AMTN ENAM KLK4 MMP20 ODAM TUFT1

Column: NIHMS1551685-supplement-2.pdf-6-Unnamed_0
Caption: accurate sequence identification for the phylogenetically informative peptides (median Pearson correlation coefficients of ≥0.76; **Fig. S6**)
Genes (9): AHSG ALB AMBN AMELX AMELY AMTN ENAM MMP20 ODAM

Column: NIHMS1551685-supplement-2.pdf-10-Unnamed_0
Caption: accurate sequence identification for the phylogenetically informative peptides (median Pearson correlation coefficients of ≥0.76; **Fig. S6**)
Genes (6): ALB AMBN AMELX AMELY ENAM MMP20
